Paper: PMC3435504 (part 1 of 5)
Gene lists read by software from the paper's tables and supplementary files (Rummagene). Names were converted to human gene symbols, whatever the organism studied; row order is not kept.

Column: msb201237-s2.xls-Supp_Table_2-Transcription_Factor
Caption: Supplementary TablesSupplementary Tables 1–4, 6
Genes (125): MTF1 ZBTB18 ZNF219 VSX2 JUN DR1 TBP CUX1 DBP POU6F1 SP1 MYOD1 ZNF143 CRX HNF1A PAX8 GTF3A NR5A2 NFIL3 AR TFAP2A ZEB1 SPZ1 PAX5 PAX2 NFE2L1 CEBPG ZBTB6 GLI1 ZNF350 FOXP1 MEIS1 GATA6 FOXA1 HOXA7 MYEF2 SRF LEF1 RORA HLTF PTEN NKX2-5 ZBTB33 PPARA MAZ ONECUT1 GFI1 POU1F1 TBX5 PPARG FOXA2 STAT1 ESR1 IK TFCP2 SP3 IRF2 POU2F1 PBX1 PAX6 GZF1 RFX1 ATF6 HIC1 TNFRSF25 CEBPD NKX2-2 ARID5B GATA4 RBPJ ZBTB7A PAX4 PEBP1 SOX9 TOPORS DMRT3 MYBL2 POU3F2 ZNF354C MECOM EBF1 NR1H4 ZNF589 REST ETV7 ETS1 BPTF MAF SMAD3 ARNT REPIN1 NHLH1 TFDP2 HSF1 NR3C1 PDX1 BRCA1 MYB VDR TGIF1 HIF1A BCL6 BACH2 ZNF628 AIRE POU5F1 TEAD2 ZBTB16 MEF2A ZBTB14 NKX3-1 CEBPA WT1 NR6A1 HLF ALX1 LHX3 YY1 EGR1 ZBTB7B NKX2-1 TP53 PGR HNF4A CREB1

Column: msb201237-s2.xls-Supp_Table_2-Members_of_TF_family
Caption: Supplementary TablesSupplementary Tables 1–4, 6
Genes (109): TP53 RORA CRX BHLHE40 SOX9 BRCA1 ZBTB6 HLTF HLF AR GATA4 ZNF350 REST ZBTB33 TFAP2A NKX3-1 IKZF1 TOPORS TBX5 TBP GFI1 HIF1A NKX2-5 MAZ IRF2 SPZ1 ZEB1 ZBTB18 ZBTB7A MITF NR5A2 PAX5 CEBPD WT1 HSF1 TAL1 SP3 PAX6 PPARA TEAD2 GLI2 SRF PGR CREB1 FOXA2 NKX2-1 NKX2-2 CUX1 MEIS1 PAX2 NR6A1 ZNF219 MTF1 MEF2A ZNF589 AIRE RBPJ HNF4A ETS1 PBX1 PAX8 POU5F1 HOXA7 NFE2L1 ALX1 DBP BPTF ZNF143 CEBPA NFIL3 POU6F1 POU1F1 SMAD3 GZF1 FOXA1 BACH2 MYB PPARG LEF1 TFCP2 VSX2 VDR NR1H4 TGIF1 EGR1 ZBTB16 ZNF354C HIC1 FOXP1 RFX1 ZBTB7B DMRT3 PAX4 MYBL2 YY1 CEBPG ETV7 ARNT PDX1 POU3F2 MECOM ONECUT1 ZBTB14 POU2F1 ZNF628 ARID5B NHLH1 NR3C1 BCL6

Column: msb201237-s2.xls-Supp_Table_4a-GABP
Caption: Supplementary TablesSupplementary Tables 1–4, 6
Genes (803): SLC52A2 NKTR ELAC1 BTG3 SF3A3 VGLL4 PODXL KIF20A PLGRKT CHD1 HMGA1 PRPF8 DERL1 CSNK1G1 MAP2K3 ZNF593 RPL10 P3H4 FAM111A GSPT1 NOC2L ADAM10 SNRPE SLC10A3 CORO1C MDK ZFP37 VAT1 NCSTN SEC61G LRRC42 CYBC1 MYL12A GMPPA AKT1 KAT6A REPIN1 RFWD3 ANKFY1 GTF2A2 SKIC8 DPM1 BTF3 SYNCRIP NF1 SPAG4 TRIP13 E2F8 ARHGEF1 IER2 VEZF1 PGM1 FXR1 SSR2 DDX11 TRAIP DBN1 HES1 SPOUT1 CHD7 CDK5RAP3 C1QBP PWP2 TSPAN9 GLCE PRIM1 GPC1 ZNF428 H1-10 RUVBL1 CARHSP1 SERPINH1 PATZ1 ETV1 TMED3 TRAM2 NOL12 KCTD9 PIGC FANCI MYO1C DNAJC2 IRAK1 TMC6 XPOT PTTG1IP TSTD2 DNPEP DYRK2 PAN2 CDK2 ASXL1 PMM2 GATAD1 BPNT2 RAB8A VASH2 SCAF4 HOXC6 PAFAH1B3 FZD2 ZNF195 SCYL2 RPS25 CDKN1A HMG20A TM9SF3 SP3 CNPPD1 RBM28 NMI NUP50 DCAF7 RAB14 IGFBP3 ATP8B1 IGF2R CD68 CCNF TCF7L1 FKBP10 TEAD1 ECI1 XRCC1 ACADM HSPD1 SHOX2 NCBP1 PTBP1 CD63 SRR CDC45 PALB2 MED13L TNIP2 POLD4 NELFCD ADSL MAP3K7 PIGF WDR83OS SIAH2 UFD1 MKRN3 DDOST ARL2BP COL6A2 LRRFIP1 DNAJC1 GPATCH8 NSD2 KIF14 IFT56 KCTD5 PLAAT4 ACY1 DHX15 ARAP1 CCN1 SEC23IP SDF4 TTI1 CAST CSNK1A1 SPG21 TNFRSF1A ZNF222 ZFAND6 KARS1 NEDD4 CTSO MEMO1 HIBCH ELOA NIP7 MELK SELL ZDHHC6 DNAAF2 GOLGA1 NASP RFNG FTSJ3 ARF4 TAF5L TAF11 CKS2 SIVA1 YBX3 CTTNBP2NL EIF2B1 MED17 PAF1 UBE2G2 AATF PLXNB3 CDK4 RPS10 OSBPL8 PPP1CA GAR1 MLEC CMTM6 TAF1A LIG3 MIOS TMCO1 CCNL1 TBCCD1 ACAD10 CAPRIN1 ALG8 HPF1 SIGMAR1 TAGLN2 PPP2R3C USP24 JAG1 TYK2 MRM2 PEX13 TRABD CHSY1 CALU TRIM21 NIPBL SMC4 C1RL RALA YKT6 PPP2R1B ZNF83 UGGT1 APBB2 TRMT13 PFAS RND2 NUP98 MACF1 PPP2R2A FARP1 GTF3C2 DVL3 SNRPD1 DAPK3 ABCC4 KHSRP SLC39A6 ERF ADPGK BID CEP192 CFAP20 RBM34 APRT LAMB1 WDR45B CCT2 AHCY C8orf33 PUF60 CCNJ ZNF532 UCKL1 KDELR1 RPL26L1 ZNF250 ABHD5 PCID2 ELP5 NT5E VANGL1 ZFC3H1 DAZAP2 MFSD1 ATM IDH1 NKIRAS2 NUP43 SUMO2 TXLNA PRMT1 BCCIP LAPTM5 CUL4A TUFM RHOQ TFCP2 MGAT1 CEP57 CANX USF2 BZW1 PPWD1 PSMD13 MLH1 ZZZ3 LAP3 KIF4A GNPAT UGGT2 SMARCD2 TEAD4 CTBS RBBP4 ALG6 GABPA PPIL2 SRSF4 KLF11 MARK3 EMG1 MYBL1 ASF1B AQR WDR55 ZKSCAN1 CHAF1B UIMC1 ERH CFAP298 PDCL TAX1BP3 JAM2 CTPS1 WRNIP1 SNRPD3 DDX31 PPP1R14B PRKAB1 SMARCA4 MKRN1 MRGBP DDX49 FZD7 ADK RNF138 TMEM208 SKIC3 MKLN1 ASCC2 NOC3L MAGOH SEMA4C CDK2AP2 DDX56 BMPR1A MRPL40 MSH6 FBXL12 ZC3HAV1 NCBP2 ITPRID2 RECQL CHST3 ZNF419 SCAMP2 PHB2 EIF2AK3 RPS7 HSP90B1 MTRF1 SOX12 SNAP23 PCDH12 ZBTB10 TLK1 MRPS16 IKBKB OSGEPL1 HSBP1 GNAI2 HNRNPA2B1 UBE2E1 LAS1L HIRIP3 REXO4 BANP EFNA1 NEK7 KMT5B HSPE1 NAV2 CDC7 RARG NPAT ARC OGFOD1 TMED9 ARID3A VPS37B METAP1 PFN1 AUP1 RAB5C TMA16 SERPINB6 AHCTF1 STAT1 RFC2 KAT2B KLF10 RPL7 ERCC5 CRIPT DDIT3 SLF2 SPC25 HAUS6 SOWAHC PCNP ODF2 PNN SCNM1 DDX39A RASSF1 MED13 USP34 UBE2L6 HMGN4 SOX13 PBX3 TUT7 BANF1 CHST11 TNFRSF12A MTCH2 ZNF45 SLC38A6 ATF4 SP2 JRKL SPATA6 KIF23 ZNF337 CENPB GCSH TPRKB PTMS AURKA NANS SLC35D2 HOXA10 TSR1 CCND1 CTNNA1 RFC4 CHUK NFYB MICAL1 WRN GOLT1B CPT2 CBX3 RBM38 NUDT1 IL13RA1 FBL HNRNPA1 MCM2 TNPO3 POLR2F MRPS34 NOSIP RPS19 MAPK1IP1L CCNJL ZNF274 PSME2 ATG16L1 RFX5 EGR2 FBXW2 SZRD1 SEMA5A TMEM230 OAS3 MOSPD3 SHC2 AIDA RPS21 BUD31 MED12 RAP2C TCTN1 DDX19B THAP11 IFT81 LMF2 AGO3 EMC6 GANAB STAG2 GINS4 SAR1B LSM1 RALGDS UBXN4 ZBED4 ZDHHC13 STX18 RPL3 NFATC2IP ELK3 APOBEC3B SETD6 XRCC5 VMP1 HYAL2 ZFYVE16 RFC5 CYB5R4 PDSS1 EDEM2 RPL18 CDC123 DCTN5 CTBP2 PPP4R1 EEF1B2 PARP1 DLG5 DPM2 DMTF1 TPP2 HMBS SSR4 S100PBP SIRT1 FASTKD3 TMEM87A STT3A GALNS EIF4B SREK1IP1 ZNF518A TDG FNTA WDR3 PDIA6 MDFI ZSCAN9 SDC1 MFN1 TARS1 ZFP36 ING1 KIN TTF1 CACFD1 ABCA1 NOP2 RDX ARHGEF7 HOXC10 HDHD5 YRDC CENPQ YTHDF1 TGS1 HOXA7 KCTD20 GID8 SNRPF WDR1 TCF7 IRF7 SPAG5 UBE2G1 PRKAG1 ZNF672 NCAPH AXIN1 TRMT5 RSL1D1 DGUOK ACO1 DHX57 AMOTL2 SAXO6 WDR26 PUM3 RCAN1 RPL29 GTF2H3 TYMS S100A10 SEPHS1 RNF4 MTHFSD PFDN5 CREB3L2 PCM1 DKC1 HAT1 ATAD2B HNRNPAB HMGB2 NOL11 ZXDC MSX1 ETAA1 RARA KATNA1 LGALS1 NUP155 UBR7 HNRNPF SLC25A15 CCDC90B ING4 RSBN1 EP300 NECTIN2 FAM114A2 UBA2 SLC4A2 INTS13 UBTD1 ZNF35 KIF18B NFKB1 PLAUR GSTK1 CYREN PRPF4 CAMSAP2 RAD51 PARPBP TMEM39A LIG1 MYCBP TMBIM6 GCN1 MFAP3 SSBP1 NTHL1 ANP32B GNAI3 TBCE KHDC4 DHX8 TOP2A SLC44A1 GIN1 APPL2 TINF2 EIF2B2 MAML1 OLFML2B SUGP2 CADM4 LSM14A CDYL GADD45G SEC61A1 MAPKAPK2 DNAAF5 RPN1 DBR1 CNOT2 TAF7 TDP1 ZNF180 CIAO2B PLOD3 YAF2 SGPL1 KCNMB3 BACH2 NIPSNAP2 GATAD2A OXLD1 ABCD4 TGFB1I1 ELF2 ACIN1 MINPP1 FOXN2 STAT5B MT1X SPRY4 PCGF2 TXN2 ZNF611 ATAD3A CSRP2 TMEM33 ZNHIT1 PPAN PLXNB2 HAUS3 COL18A1 GDI2 NUDT21 SETD5 MCM7 USP47 CKS1B IMPA2 TRIB3 YEATS4 LDAH TSEN34 SNIP1 SMARCC1 CSAD SLC2A4RG RRM1 PPP6C KDM4A ZNF606 UBFD1 EML3 DIP2A MFAP3L PYGL CEP55 TIPIN KRIT1 PPIB TMEM248 SEC13 RPL27 JPT1 GMEB1 ZNF160 NUP54 EIF4E2 GOLPH3 TGIF2 TRMT11 TM7SF3 CIB2 NES ZSCAN16 PGAP6 SLC75A1 ATAD2 DDX5 RPGRIP1L FTL FBXO46 CAPN5 IPO4 RPS5 PRMT3 ZNF528 P3H1 LSG1 ACADVL SMC6 PKN2 SREK1 ESPL1 PSME4 CAAP1 CDK9 DCLRE1C PTTG1 MUS81 ALG3 KNTC1 MAVS SF3A2 RPL36 ALDH9A1 SEC24A TRIP6 TAF2 RALY POLR2H PTPRG PAPOLA CFDP1 UPF3A MRPL58 THG1L URB2 PCBP2 DLGAP5 DDX21 STX10 CRK COA4 CTDNEP1 ADAMTS5 SEC11A TOMM22 DNMT1 PIMREG MORC3 EIF4EBP2 SNRNP200 ZNF468 MINDY1 PHACTR4 STIL GPS1 TEDC2 C11orf24 WDR73 MGA

Column: msb201237-s2.xls-Supp_Table_4a-TFDP2
Caption: Supplementary TablesSupplementary Tables 1–4, 6
Genes (494): GMNN VASH1 PSMB4 DAG1 SERF2 TROAP NUP205 CDC6 RNF216 SRSF1 POLA1 SRRT HELLS CEP70 ANKHD1 LSM4 ATAD5 CBR3 GID8 ARHGEF7 AKAP8 MCM5 PABPC1 RAD51 MTHFD1 POU3F2 CDT1 E2F1 CYP2R1 TP53 AATF DONSON AMOTL2 AUP1 NBEAL2 SLC2A4RG MED22 KCTD20 WDR5B CDC45 ABCD3 TICAM2 POLR3E MCM7 FKBP14 SLC1A5 SGK3 SSR4 EXO1 WEE1 LMNB1 DHX9 MDK WDR18 YJU2 ZNF250 NKTR PAFAH1B3 ZNF140 EZH2 CDKN1C TEAD4 TASOR CPNE1 NT5DC2 IPO7 ZFP37 NUTF2 MNX1 SMC6 SEMA5A CENPT POLR3D EHD4 MEX3D YTHDC1 SUV39H2 ZNF551 CEP170 RCAN1 PAXBP1 PPP6C ERCC6L PARP1 UBFD1 METTL18 ANGPTL2 NUSAP1 ZBTB35 TEAD1 DNAJC9 RASSF1 LYPLA1 LONP1 URI1 MOSPD1 RGS16 CASP8AP2 CCN1 CTNNAL1 RPL10A CLK3 SRRM1 PABPN1 HIPK2 ZNF430 CDC14B MCM3 SF3B3 UFD1 USP39 CPSF1 FAAP100 BUB3 HES1 OSTM1 ZNF468 NUP155 NUCLEOLIN BRD7 CHSY1 POLR1E TACC3 NIPSNAP2 PHB2 ODC1 MRPS16 ZWINT PRMT1 NDC80 CDK2AP2 H2AZ2 CD24 GSTK1 E2F8 CPAP FANCA BTAF1 CTNNA1 AZIN1 EPRS1 DAZAP1 DNMT1 ZIC1 DTL BAZ2A ONECUT2 GSPT1 MRPL12 LGALS1 CHAF1A DDB2 POLE SFSWAP MFSD11 EEF1D IGF1R USP1 SOX9 PGPEP1 PSMD13 DDX39A JADE1 PRR14 PRKDC H2AZ1 RSU1 ZNF202 DERL2 USP8 DSN1 HSPG2 SART3 POGZ CTCF LGTN CLPX IFT25 EMSY NUP50 DARS2 TRAM1 DVL2 CDC25A FOXM1 RPL7A TFDP1 RBM34 DPP3 GPN3 DUSP6 HNRNPH1 DDX11 RNF122 FANCC SLC3A2 ATP6V0E1 AHCY TIPIN NSMCE4A RBM4 TEFM TIGAR ELF4 SERBP1 HNRNPA0 HOXA10 MCM10 ZFP36L2 P3H4 ZNF212 TMEM106C NOC4L MYB FBXL12 CCNB1 ZCCHC10 ARHGAP19 DESI1 NFYC FIRRM MANF SLC61A1 FADD NASP MRPS7 GPNMB GINS1 NRBF2 ORC1 SIVA1 FNBP1L AGFG1 YBX1 ZNF428 BTD SNX24 PKMYT1 SNAI1 ARHGAP5 CBX5 INTS7 AUNIP CEP83 KPNB1 MRPL24 GGH FKBP9 CAPRIN1 HAUS2 UCK2 DBF4 YTHDF3 NAP1L1 ZNF93 METRN PNN NUP107 DCAF7 LIG1 ANP32B SMC3 ASTN2 RPA1 NAT9 KANK2 YEATS4 PIM1 CANX SS18 SKP2 RBL1 KIN SLC4A2 PCNA SUPT7L GOLGA1 LHFPL2 PAN2 NIPBL PBK PTMA BACH1 CEBPG TMX1 LRRC42 CCNE2 SCO2 H2AC11 GORASP2 TSR1 EMG1 DNAJB5 MIS12 AURKA GTPBP2 CHEK2 TXNDC5 SLC39A1 KIF15 THBS1 H2BC12 RPA2 TLE3 SHMT2 ZXDC SERPINB6 CBX3 CSTF1 ATF7IP TBXAS1 PHTF2 CCT3 MCM4 CIZ1 PPM1G TUBG1 TMEM11 GINS3 SRSF2 MAPK7 B4GALT4 EML3 MCM2 FBXO21 SAC3D1 KIF18A DRC9 SLC35D1 XRCC6 SEPHS1 MAT2A FKBP10 OSGEPL1 NFATC2IP C11orf24 NUBP1 MCM9 PAQR4 SP3 DNMBP IGFBP3 PXDC1 METTL4 SMARCB1 DOLK PDCL KLHL7 FYN SMC1A DFFA HNRNPAB RFC5 ORC6 HS1BP3 RCL1 UBE2J1 EXT2 GDF11 LSM7 SLC22A4 HMGN1 AIDA PPP2R5C FTSJ3 TMEM38B USP6NL CCT4 ENO1 CSTF2 N4BP1 GBX2 DHX15 TRMT2A MEX3C NFIL3 P4HA1 CORO7 DMTF1 SCAND1 PTPN12 GLCE SSR3 CENPU UNG IFT81 EIF4E2 TDG ADAM9 ETFA ANP32E ZMIZ1 MXD4 ABCF2 CDKN1A HNRNPU FAM120C RPS15 RMI1 E2F5 NFIX STAU1 SPECC1L UBE2D1 RPN2 HLCS SYNE2 DUSP1 WRAP53 THOC6 POLA2 CENPQ MCM6 SF3B1 ARGLU1 MCUR1 KDELR1 SCAF11 PMF1 NRP1 FGF22 STEAP3 ATAD2 TRIM28 SNRPF MORC2 PBX3 PLCB3 OLFML3 ASXL2 PSMB2 RPS6KB1 COQ2 CCND1 ZNF146 RBM12 COL1A1 GBE1 HAUS5 RAE1 RBBP4 ERBIN VGLL4 TRNAU1AP COG2 BTG3 TOPBP1 CREB5 MAN2A1 RUNX2 CCDC85C KLF12 HNRNPK HNRNPA1 ACTN4 PSMD3 QRSL1 RDX HNRNPA3 RRM2 KIF18B E2F3 COMMD4 MSH6 NAB1 ZMYM2 RARG H2AC17 PLSCR1 SF3A2 GEMIN4 PGD LRRC59 CREBZF PXMP2 EP300 TAF7 RNF130 APOC1 CAV1 TFAM TLCD3A CD47 ALG8 NUP54 ZCCHC8 SFMBT1 OIP5 CPEB3 BLM HNRNPA2B1 RBPJ ZNF133 LIMD1

Column: msb201237-s2.xls-Supp_Table_4a-miR-218
Caption: Supplementary TablesSupplementary Tables 1–4, 6
Genes (203): THRB MARK1 STXBP1 HCFC1 DOCK9 ATP6V1G2 UBE3A SMPD3 TAC1 GDPD5 TBC1D8B NRCAM KCNA3 SOCS7 PKP4 AGAP1 DLG2 FAM20B PRLR WNT2B GJA1 CHM GNG3 PURA UNC13A GRK3 GRIA2 SDC2 NFE2L1 TACC1 PEX5L CNTNAP2 RNF220 SLC17A6 SYNJ1 KALRN FBXO41 ABLIM3 TRHDE NBEA PLPP3 SOCS3 NET1 PTPRM FHOD3 PPARGC1A RALGPS1 SNCB ELOVL5 PPP4R3B ATXN1 PCDHA12 KIF3C DKK2 PRKCD JADE2 SEMA6B ARL8B RELN NPY1R MBNL2 SYT1 SCAMP5 FAM3C ZBTB11 HOOK1 PRKCE FLRT3 PTPRT FRMPD4 GRM1 DCLK1 LGALSL ARHGEF12 TANC2 MEGF9 NDRG4 RPS6KA3 DBNDD1 ADGRL1 ASIC1 FBXL2 DYNC1LI1 RNF103 ZMIZ2 NRXN3 MYT1L SRGAP2 GNAI1 SIK2 SKI TCF20 SLC23A2 SC5D PTPA WDR48 HS3ST2 FBXO28 MINAR1 SHANK2 GABRB3 RIMS1 AKIRIN1 PCDH8 SYT13 UBE2V2 FLRT2 ZMAT4 RPS6KA2 EPB41L1 DCUN1D1 LDLRAD4 KIT LMO3 SV2A SMG7 ADGRB3 PI4K2A CNN1 DPF3 MAGI2 PCLO RABEP1 SLC1A2 BSN MAPK8IP3 RTN3 ERC2 TPD52 SASH1 RIMBP2 RAPGEF4 STK38 ARPP19 CCDC6 RAB6A ABRAXAS2 DIRAS2 PLCL2 BCL11B SPOCK3 PUM1 PLPPR4 WDR47 RIPOR2 EFNB2 PTPRK SHTN1 KIF21B PPME1 PTPRR DDX6 COL1A1 NEBL HIVEP1 SNTB2 HECTD4 RNF41 ZFX BCL11A PPP1R26 SHOC2 MINDY2 USP9X LASP1 HLF PTPRA ATXN2 RAPGEF5 HIVEP2 B3GAT1 MAP1A FAM13A EXTL3 RTN4 NPAS2 GNB1 ANK1 PDE12 SLC6A1 GAB2 RIMS3 PPP2R5A SCN2A ST18 YWHAB GABRB2 WIPF2 SACS THTPA MAFG PRKAR2B GDI1 ELOVL4 ARL15 RYBP NRXN1 WDR44 KLF9 RAPGEF2 RNF19B ELMO1 ANKRD27

Column: msb201237-s2.xls-Supp_Table_4a-SP1
Caption: Supplementary TablesSupplementary Tables 1–4, 6
Genes (670): PLPP2 DENND10 GABARAPL1 PPP3CA NR2C2 DENND3 MARK4 MYBPC2 TBC1D17 GH2 CERT1 POLR2I HCFC1 ERBB4 R3HDM4 MARK2 MAPK11 FBXW4 TESK1 ZFYVE21 MNT IGFBP6 SKI YPEL5 IZUMO4 USP25 PLEKHH3 SPTBN4 EPB41L1 CDK5 HECTD4 ACOT2 DNAJB14 CDS1 KREMEN2 FTH1 NQO2 AGAP1 FGF12 RASL11B EFR3A SNAPC2 ARHGEF3 WBP2 STXBP1 BCL2L2 LPIN2 MAP1S LPCAT4 SLC23A2 KCNJ4 CD83 EFNB2 EPS8L1 RAB40B C1orf21 KCNMA1 AGTPBP1 ZFAND1 DNM1 PPP1R26 TOX4 PRKCE NFATC1 IL6ST NRN1 BBC3 SRD5A1 PITRM1 STAG3 CISH DOP1A PRKAR1B PER1 SNCG PANK2 TOMM34 MOAP1 TENT5C BAD CAMSAP1 MAP3K9 PAIP2B MAN2A2 IDI1 JAG2 ABR YWHAB HPCAL1 EPS15 MRPL41 KIF3A ATP6V0A1 DHRS11 DGLUCY DNAJC28 PPP1R13B KIF16B SLC25A22 CDC42BPB LLGL1 PC TUBB4B TBCC CDK5R1 NT5M TBCD TEX2 RALB DDA1 ZSCAN31 WNT10B SLC17A7 PMM1 PEA15 EFHD1 GPR137 LLGL2 BRF1 CNNM4 PATJ PRKCD SEC61A2 NR1H2 HRAS GFOD1 VPS9D1 CYP46A1 TUBA4A ATP6V0C ARPC5L USP14 MTMR9 GRPEL1 ILRUN CDC16 SYNJ1 DPYSL2 COX5B ADAM11 LUZP1 ATP1A3 CPNE7 FXYD7 ADRA2A FDFT1 PNMA1 SNTA1 ABCB9 RABGEF1 CRAT NHERF1 ARFGAP2 TM2D3 RAB3A ATP8B3 KIFBP BET1L PEX11B ATP9A PRR13 RABGGTA ICOSLG EFNA3 INPP5A TMEM222 HDAC11 C2CD2 PPP1R3D LHX6 RASGRP2 AACS LY6E ATP6V1B2 SCN1B UBXN6 RAN NDUFB8 PLXND1 NR4A3 ETS2 IDH3A ACTR1B GPD1L SRPK2 G6PD ABHD14A POLR2A GHITM KCNJ2 ABHD8 CCND3 SLC50A1 OPN3 SLC4A3 RAB2A BCAP31 STAU2 PAOX SDC4 PIP5K1C OXR1 MAP4K2 PTGES2 KLC2 KIF3C ACOT7 PTPN3 IFT54 C1orf159 DYNC1H1 AVPI1 FOXRED2 PYGB IP6K1 NACC2 TMEM187 AGPAT2 OCEL1 FGFR3 PIP4K2C OPTN ATOSB SPACA9 CRISPLD2 TNS2 BIN1 PLEKHO2 PDGFA LRP8 GNAO1 SEMA3F PISD SPATS2 MRAS NT5DC3 C2CD2L CELSR3 RAB11FIP5 DIP2C RASA3 APLP1 CSTPP1 SREBF2 INSIG1 AP1S1 PRKACA ROGDI EOLA1 MPP3 LAGE3 ICAM5 DBP TOLLIP EHBP1L1 MTARC2 PDE4A ATG9A CYRIB STMN1 DMC1 GLRX2 DPF1 MAN2B2 TERF2IP NRSN2 SPATA2L ANXA11 QDPR CCDC92 NDRG3 UBE2O SLIT2 USP11 BAP1 EEF1A2 ADCY9 C11orf68 NDEL1 PITPNA CYB561 KCNC4 SUMO3 CBX2 MAN1A1 PCDH9 CHST15 SGSM2 PITPNM1 DLG3 RAB11FIP2 SYP RAB4B JADE2 FKBP4 ATP5MJ NLK MAP2K1 CA11 RGL1 BAG1 EFNA5 HABP4 CAMK2N1 MAPK3 OSBPL3 CYP1B1 FKBP2 DEPTOR RUNDC3A VPS13A TBCB SARAF RAPGEF3 SNN PLPPR2 SLC25A28 MAPK6 CBX6 MAPK1 ADIRF E2F1 SLC41A3 NECTIN3 DKK3 MXRA7 ABHD17A PDHA1 ADSS2 CCDC9 GOLGA3 CAMK2G OLFM1 TUFT1 SLC8A2 PAK1 HSPA12A CYLD UBE2Q1 SLC17A5 NSMF CUTA CELSR1 FOSB AMPD2 MAPRE3 SEZ6L2 WASF3 NEFH NDST2 ASPSCR1 TRAPPC2L PJA2 CALM3 SH3PXD2A GNAZ MYLK TEF SIRT3 ELMO2 SEC14L5 CRYZL1 AP2M1 ITPKA PPA1 PIERCE1 PARP6 INPP4A ENPP2 B9D1 ZNF529 PACRG ABCA2 RNH1 MAN1C1 SPIN1 TSC1 PCYT2 SH3GLB2 NFKBIE UNC119 CACNB1 HCFC1R1 PPM1H LIMCH1 SLC30A1 RAB11B PAAF1 RAB3GAP1 MAST3 ABLIM3 CSRNP2 RGS20 DYRK1A CRIP2 MBOAT7 TMEM74B STUB1 RASA1 SYNGR3 FBXL2 PIP4K2B ACBD4 TMEM41B COX6A1 ZCWPW1 CREM HDGFL3 IRF2BP1 MMD CISD1 RASSF7 CARMIL1 NR4A1 PRKN AP3M2 RFK IKBKG PDP1 SYTL2 PER3 SREBF1 GNG3 DIPK1A U2AF2 GPI MEF2C HMCES PTPN4 FKBP3 NISCH PKNOX1 MPRIP CSNK1G2 PARD6A TMEM53 MYO9A CLMN OSBPL2 PHF7 DIDO1 RUSC1 MOXD1 VAPB MICALL2 TNNT1 CTBP1 RTN2 HTT ISCU TMCC2 WFS1 NR1D2 HEXIM1 GIT1 EFHD2 DPH1 MMS19 ENSA DEXI CACNA1G PDHX LARGE1 TBC1D13 HLF PDPK1 EGLN2 MADD DNM3 ORAI2 SLC30A3 PACS2 ZMIZ2 GSTM2 CAMTA2 GRB2 TLE5 PRNP BHLHE41 SMYD2 EEIG1 CAPNS1 DCXR NR1D1 UNC13A BRD3 VAMP1 PDS5B MZF1 LFNG RAB40C PLEKHF1 RUBCN PIAS1 APC ZC3H12A GNG7 KLHL26 RABIF CEP68 SLC2A1 PTPA SBNO2 DNAJB2 ABHD11 TCFL5 TOP6BL LPIN1 GLS RABEP2 GAB2 HECW1 UBE2Z CRELD1 ASPHD1 MICAL2 HPCAL4 ADAM23 CAMTA1 GPX4 GRINA CEMIP DUSP8 TCF25 DYNC1I1 LRPAP1 MCFD2 DLX2 EPS15L1 PNPLA3 PNPLA2 EZH1 CLSTN3 RPS6KA2 RALGPS1 ANKRD27 PALM NAPA MYL6B B4GALT6 CATSPERG ACSF2 CYRIA NECAB3 SSX2IP CLSTN1 RIMS3 KLF5 ACSL3 ATMIN SIX5 REEP2 EMX1 PIN1 RNF187 PRKAR2B KHK DUSP22 DYNC1LI1 CYP26B1 TRAF3 TFRC PDE2A UNC13B CHST2 KLHDC3 ZNF580 SLC29A3 ARPC4 SLC12A5 SLC6A15 FXYD1 TDRD7 CHCHD7 RHOBTB2 CEP170B NR2F6 JUND PTGDS S100A13 OSTF1 HMOX2 ACACA RASIP1 NMRK1 KIF5A GUK1 SETD3 RIC8A PDXK PGAP3 CBX7 BLVRB RHEB MTCH1 NPTN LHX2 ALDH1A3 RYR1 SOD1 KIAA0930 TFAP2C CHST1 PCYOX1L PNKP YARS1 LSS AP3B2 CDKN1C USP49 MAP4K1 C21orf91 ULK1 CREBL2 CIRBP PPP3CB TMEFF1 CPEB1 UPF2 MAP1B UNKL OAT BBLN CYB5R1 BAIAP2 YPEL1 CBFA2T2 RNF126 STOM PPP4R4 PGP CAMKK2 ZCCHC2 STARD7 UBE2M IDH3G ARID3B IFT140 CLCN6 RMDN3 SNED1 CSRP1 AP2A2 RAB3B LRRC8E CCDC85B CARM1 FKBP8 EIF3K RXRA FN3KRP ALDH6A1 IQSEC1 KCNB1 PRKAG2 BSCL2 MAP3K10 DOT1L CLTB GNA11 ATP8A1 CTNNBIP1 PDE4DIP PCNT PLK2 TPCN1 BDNF GDPD5 USP5 ERMAP

Column: msb201237-s2.xls-Supp_Table_4a-miR-15
Caption: Supplementary TablesSupplementary Tables 1–4, 6
Genes (248): SLC2A14 TASP1 PRDM4 PPFIA3 HOXD1 SMAD7 PCDHA12 BHLHE41 AHCYL2 TSC22D3 ENTREP2 VAMP1 PURA MYT1L UNC13A SNTB2 PIAS1 ATF7IP2 KCNJ2 STXBP1 PTPRD BCL2L2 CADM1 DNAJA2 WBP11 KLHL26 SLC13A3 UBAP1 RNF41 SLC4A4 NFE2L1 C11orf68 CAMKV SHOC2 OCRL NSG1 ERC2 AKAP11 UBE2Q1 ARFGAP2 WDTC1 PTPRR TET3 HECTD4 DNAH6 GRIN1 TFAP4 ADGRL1 EFNB2 SPTBN2 TRIM36 USP2 ZCCHC2 TLE4 INPP5J HOXC11 RBFOX2 MTMR4 SLC2A3 RAB11FIP2 DIXDC1 ASH1L SH3GL2 EPB41L4B OMG PISD SIDT2 USP14 RNF111 KIF1B RETREG2 SLC24A3 MAPK3 CRIM1 PPP2R1A WIF1 FSD1 PDAP1 AKT3 HIGD1A CDK5R1 EDA RAPGEF2 SIAH1 CHD5 VPS37C ATP2B2 CYLD ABCC5 WWC1 CASR MSL1 MAP7 CARM1 GAREM1 VAMP7 CDC37L1 DHDDS PLXNA2 CLOCK COPS7A SRPRA RAB4B CACNB1 SUMO3 CHAC1 CREBL2 ARMCX2 TRIM2 SYNE1 FBXW7 WIPI2 ABCG4 USP9X APP PLEKHA5 GGA3 KCNN4 PCMT1 PEX5 KLHL18 GLS2 STX1A ZER1 TLL1 CDC27 ARL3 CYP26B1 ANK2 HIPK2 WNT2B ENSA ESRRG TACC1 SYNJ1 BCR SETD3 HTR4 CCDC6 ADRB2 SOBP TRANK1 ELMO2 CALM1 CX3CL1 ACVR2A KIF5A TSPAN5 DRD1 MAP2K1 YOD1 BDNF DUSP3 PLPP3 LRRN3 RELN PLEKHA1 SYNDIG1 PHACTR2 CNTNAP1 PID1 ZC2HC1A CCDC28A ADGRL2 ACTR1A MMD PHLPP2 CUL2 ARL8B TPPP3 USP25 ZNF362 ARL2 MICU1 ATXN2 PTPN3 CDK17 BAG5 MBP ACTR2 TMEM74B ARHGEF9 MAP2K4 EGLN2 WNT7A IL1RAPL1 CAB39 DMTN CAMSAP1 ITPR1 LRP1B FGF7 GLUD1 BACE1 SMAD3 CDC42EP2 PPP3CB NCS1 VAV2 GABRA1 RANBP3 CBFA2T3 RUNX1T1 PPP1R12B PITPNA SESN1 DCLK1 YWHAH KCNAB1 CNN1 INSR CSRNP2 KIF16B KLC2 ACSBG1 LY6E RNF43 RUBCN VAPB EZH1 ANO3 SIDT1 LUZP1 PNPLA6 PRKACA SCN2A SCN8A DYNC1I1 MFN2 MNT JADE2 C1orf21 PAK5 KIF5C GRM7 SEMA3A IPPK WASL WDR47 MINK1 PAFAH1B1 ADGRB1 SLC9A6 PLA2G15 MRAS PCDH9 TGFBR3 KLHL2

Column: msb201237-s2.xls-Supp_Table_4a-REST
Caption: Supplementary TablesSupplementary Tables 1–4, 6
Genes (97): ARMH3 ADORA2B GAS6 PTPA SLC12A5 JADE2 CDK5R1 NOX5 CRH HPCA PDP1 SLC8A2 BEX1 TRAP1 SIX5 GDAP1L1 MYRF L1CAM INA ATP6V1B2 WNT10B STMN3 SLC6A12 NEFH RPH3A GPR6 DYRK1A SEC14L5 STIM1 RPS6KA4 RUNDC3A KCNH4 GGA1 HGSNAT GRM8 SIRT3 HTR5A PTPRN VGF TECPR2 KCNK12 MAPK8IP1 PCNT KLHL26 LRRC75B TMEM9B PPA1 HSP90AA1 CLSTN1 MAPK11 POU4F3 CRAT MMP24 ANK1 PIM2 EGR3 ZNF335 CRIP2 TASP1 SCAMP5 TMEM53 FBXL15 DHPS ATP6V0A1 ANTKMT PIP4K2B CA10 ZNF668 CALM1 C2CD2 CAMKV ISCU APLP1 PSD P2RX1 SAMHD1 LRRK1 HRH3 SST ARRB1 PISD NENF ADAM15 SECTM1 SYP NRXN2 SEMA3F SEPHS2 ZNF646 NQO1 DNM3 GRM4 ATN1 IBA57 PLEKHB2 NCLN RNF11

Column: msb201237-s2.xls-Supp_Table_4a-MYBL2
Caption: Supplementary TablesSupplementary Tables 1–4, 6
Genes (792): MYO6 EIF3B RCOR1 ZNF160 CDK4 ZBTB44 PAXBP1 ARHGEF7 RCBTB1 AP3B1 NEDD4 HERC5 VEGFA GRN SS18 RFC4 MFN1 NAP1L1 IPO8 PLAAT1 GSPT1 PHC1 EHD4 CDK5RAP2 NINJ1 HMGN1 TFAM HNRNPL TNRC6B ID1 H1-10 TEAD1 ASF1B MAPRE1 RB1 TRMT13 TIGAR EIF2AK3 NT5DC2 ZBED4 NOL11 MMP15 TNPO1 PXDC1 NSD2 ZNF473 FXR1 TNC DAZAP1 RAB8A WDR45B TACC3 ABCE1 RRM2 SF3A2 P3H4 DAP PCBP2 KPNA3 RSBN1 JRKL FZD7 CAD SSR4 PPP6R3 ZNF292 NUP62 SMC4 ACADM CAPN5 HNRNPA1 ERCC8 ZYX WDR12 ARFGAP3 SERF2 IL13RA2 SEPHS1 RBPJ ISG20L2 ZNF22 INTS8 PPM1J SOWAHC CNN3 TOPORS BTG3 DVL2 BACE2 SETD5 SLC25A13 RAB7A SETD6 HMGB2 HADHA POLG2 CENPU NASP ZNF426 CAPRIN1 ACLY IDH1 AEBP1 ATRAID MBD3 PRR11 CDCA3 PARPBP HEATR3 E2F5 AAMDC YIF1A RNF139 ZBTB10 IFT52 GOLT1B COL18A1 C11orf24 PSMC3IP MUS81 SERTAD2 VIM SAP30BP PABPC1 CDH2 ANKRD10 FOXM1 PRPF31 TRMT61B CPT2 TMCO1 ZSCAN9 NSMCE4A SYNCRIP CUL4A RUVBL2 ADSL BTG1 RNPEP NFIC PCLAF DCLRE1C GMPPA SPAG5 FAT1 UGGT2 QTRT1 CBFB NCAPD3 AGBL5 RSF1 ZBTB5 IQGAP2 CTPS1 LRRC40 NOL8 HILPDA RRP8 PELI1 DNAJB1 CFAP20 HMBS BIRC5 RECQL TMEM131L SLC4A2 RAP1B RCAN1 ZFP37 ACTG1 LIFR H1-2 RNF138 RBMX EIF2B2 CACFD1 ARID4B EIF4E FANCE PBK TTI2 ELF2 POLR2D AURKA SSR2 GPR17 MEX3C TNIP1 MCM6 DPM2 PGAP1 RIC8B RBM39 PDIA6 NEMP1 PAN2 ATP6V1G1 BAHCC1 CNIH1 ISOC2 TRIM24 RFC2 SLC19A2 RNF130 URI1 SFMBT1 TMEM115 C1GALT1C1 GNPAT CPAP SPTSSA KIF5B DCAF16 MYCBP ADAM12 MYD88 NGLY1 TPR STIL NCAPH YEATS4 TAGLN2 SSR1 MSX1 TMBIM4 ZC3H7A WWTR1 DVL3 CHST3 PAF1 CCDC47 SNX1 TSPAN4 RPLP0 OGFOD3 PHC2 MCC EDEM2 FDX1 CHIC2 DDX39A SIRT2 NUP42 RACGAP1 TGIF1 TTC31 ANG NCBP2 HIKESHI CDKN2C HMGN2 HSBP1 POLD3 CD320 MRPL40 ZNF24 RPL7 OSGEPL1 TPRKB PSRC1 POLR3E ZNF518A MGAT4B IFIT3 FLAD1 RPL6 CISD3 GOLPH3 STXBP3 PTTG1IP NFIL3 GANAB ZNF432 CD82 ERI2 TNPO3 STC1 G3BP1 RAD9A ARFGAP1 RBL1 MCL1 KDM3B ITPA PTGES3 PPM1G COQ8B SLC75A1 AGO2 PEDS1-UBE2V1 HIBCH AGO1 RHOA TCF7L2 ACAD8 H2AC6 RBM12 PSMD13 CYP20A1 MEMO1 IFT81 SRR CLCC1 CBX1 CKS1B PA2G4 RNF114 TSPAN14 SOX12 SEC63 SHMT2 MARCKS VEZF1 MAP2K2 PDE4B PAGR1 ARHGAP19 SPRY4 HIP1 ELK3 GNG12 CNOT2 CEP57 PPIB ZNF211 EIF6 XBP1 SKIC8 UPF3A HAT1 CENPT ASTN2 RUVBL1 INTS12 NEK2 LSM14A BUD31 CNOT9 TMED5 SSBP1 DCLRE1B ANKRD40 DNMBP RPL26L1 NAGA TUBA1A ODC1 NRP1 SMPD4 LMBR1L ZNF20 PUS3 NID1 PSME4 RBM15 ACAP2 PRKAR2A MTFR1 STAMBP ATF3 CEP55 MKS1 CKLF HNRNPUL1 FOXO3 SMARCD2 LAPTM4B SMAD4 IGSF3 POGZ WDR5B HOXA5 ZNF177 PKMYT1 NEK4 TAF5 PSPH NCAPG SCIN PRPF40A PHACTR4 KPNB1 NUP153 CSK TMEM97 CARHSP1 DHX38 TBC1D16 E2F3 ZMPSTE24 SNX7 ZMYM1 DOCK10 SUCO ZFP36L2 NUCLEOLIN REPIN1 UCP2 ALDH3A2 RPS6KA1 GYS1 CCT6A UBE2C SINHCAF SIVA1 BBS10 LOXL1 NIP7 MYO1C TMEM208 CEP192 FKBP14 MDK LGALS3BP FCHSD2 MNS1 EEF1AKMT3 GADD45G ABCA1 HIRIP3 JAM2 GUSB STT3A EEF1D IGFBP3 OXSR1 DAP3 TMEM45A MYDGF STX6 PIBF1 AUP1 PLCG1 DNMT1 ZNF274 ACTA2 DIS3 GGH NBPF1 ACKR3 IFI30 SHLD2 DAD1 NCAPD2 LYSET NIPBL GMNN SPG11 DSN1 DDX5 ISYNA1 PTBP1 MELK DDX21 CCNB1 TSEN34 FOXN3 DHFR CDC25A ALG9 AAAS SLC39A6 TOP1 P4HA1 RHOQ EIF3E PHF20 H3-3B CEBPZ POLR1E AGPAT5 NDC80 LAMB2 COL9A2 COIL TIMP2 TMED7 YME1L1 RAB20 TARS1 NCK1 RRP15 ZNF217 IPO4 DNMT3B ANP32B RALY HES1 LIPT1 PXMP2 PLAU CHD7 ING1 CTDSP2 CSGALNACT2 UBE2E1 LEPROT HSD17B11 MAD1L1 PLP2 ETV1 KAT6A PCMTD2 DCAF7 BRCA1 PKN1 DOLPP1 ACTN1 HMG20B SLC35D2 HNRNPR CHD9 CCDC88A ARAF TRAFD1 DR1 CHST12 RPL10 COMMD3 NELFB ARPC1B MCM5 MFAP2 KCTD9 IVNS1ABP PRMT5 COXFA4L2 KRIT1 ZEB2 RPN1 UBE2S ZNF573 CBLL1 LRP6 MTCH2 NMI KIF23 CREB1 TYMS PSMB3 CSPG4 ARID3A NME1 UIMC1 NVL SEC24A KPNA4 CACNG4 RAI14 SRSF1 RBFA ASPM UBE4B NELFA FOS MAPKAPK2 USP18 MST1 PLIN3 BBS9 PLCE1 SLCO4A1 NUP37 MYC ZHX2 ORMDL2 DPY19L1 RPL36 STC2 H2AZ2 GCC1 PUM3 USP1 CTDSP1 OLFML2B GINS2 GJC1 LRRC59 UCKL1 AMOTL2 POLE3 HOXC6 TMEM248 METTL1 P2RX7 MLH1 GRB14 EIF4EBP1 DDX31 TBL1XR1 SNW1 CLN3 RFXANK RPS16 RSRP1 KLF13 TMEM267 WEE1 TXNDC5 MTHFD2 GAR1 SNRPG KNTC1 ZNF528 JUN ZNF652 SNRPC SOAT1 ZNF207 GNAI3 VPS72 CEBPG UCK2 ZEB1 MACF1 TMEM121 ITSN1 ATF4 HDGF OXSM ATF5 RND2 TMOD1 ZIC1 DPP3 HPS5 SLC25A15 SRSF11 CDK5RAP3 SETD2 NKTR ITGB2 HSPA5 ESRRA RASSF1 SETD1A KANSL1L ZNF510 SNRPB2 DBI DBN1 ODR4 CYB5R4 ANAPC10 ORC2 CTNNAL1 CTBP2 IGFBP7 PBX3 PKN2 DUSP6 NOC3L PATZ1 HNRNPA2B1 NUP155 USP24 PDGFRA PCNA TMA16 THG1L PLEKHF2 QTRT2 PCDHGC3 MKNK2 APH1A UBXN7 MSL2 PAFAH1B3 GNL3 CAT C5orf15 TMEM87A SSB CBX3 PRMT1 MORC2 NUP85 MRPL3 CCNB2 YBX1 CNTLN RNFT1 MED1 GAS1 CDC20 TROAP MEPCE FUS GNB2 SNAPC1 ROCK1 RPS7 CDCA4 ABCC4 STAM2 ZNF200 KTN1 LSM7 ALKBH4 HNRNPH1 GBE1 MVB12B WDR3 SERPINH1 CTR9 ASXL1 WDR6 UROD E2F8 STAG1 CD164 ZNF227 NONO SERPINB6 POLD2 PARP1 KNOP1 ZNF672 ZNF45 PPP1R14B CMTM6 KHDRBS1 MYB JADE1 APBB2 EHMT1 METRN ARHGAP17 CANX MAK16 DEK POT1 ENTR1 PSMA7 CEP170 ANP32E THAP12 ACP6 MEX3D NECAP2 FAM111A TMX1 PSMG1 ABCD3 SFXN1 ATM CCDC102B FANCI HMGB3 CKS2 CEP76 TRIM28 MCM7 MSH6 IGF2 ATF1 TOP2A RPL18A MIOS AGO3 FADD KCTD3 ATP1B3 GART CCT7 CEP83 TRIO CDKN1B HNRNPH3 MGAT2 QSOX1 PTTG1 KIN DNASE2 KLF10 NUCB2 KIF18B DUT RPS9 PTX3 CDC34 DNAJC1 DAB2 TMEM123 METTL17 CASP7 ZNF318 METTL4 RHBDF1 AGO4 EZH2 PSMG2

Column: msb201237-s2.xls-Supp_Table_4a-WT1
Caption: Supplementary TablesSupplementary Tables 1–4, 6
Genes (578): CYB5R1 COX6A1 NR4A1 ANXA11 THY1 JUNB CELSR3 MAPK6 SLC12A5 PDGFB MLLT11 DYNLT3 CRELD1 VAMP1 SSH1 EFNA5 SNRNP25 HECW1 MAP6D1 NEFH CALM2 MTSS2 CCP110 CSNK1G2 SPTBN1 ABTB2 PAK6 MAPK11 DHX58 RUBCN FABP6 RNF44 TFE3 SHTN1 EEF1A2 TMEM187 ASS1 CACNA1C EXOC3 EFNB3 SLC16A6 GLI3 ABCB9 RTN1 SLC8A2 RABAC1 NR2F6 LARGE1 MPP3 LGALSL MARK4 AHNAK PANK4 SPIN1 PLPPR2 GAS6 FLRT2 CPEB1 TMEM74B CRIM1 HDGFL3 PEX14 ZNF444 MAP3K10 PPP1R7 IL11 PCDH9 GRIN1 ECE2 USP25 IKBKG TRAPPC9 BDNF S100A13 TCEA2 RUSC1 INPP5F HDLBP SCG5 RETREG2 SLC17A7 NR3C2 ZNF365 ABHD14A AAK1 MAPK8IP2 DOCK3 XIAP ZNF580 PPP1R13B EZH1 CEP68 RHEB SLC2A8 ECPAS PTGDS ACACA USP5 CCDC92 HK1 PPP1R26 AMPD2 HIP1R SMARCA2 CYP1B1 HABP4 IDI1 SLC4A3 CDK5 CALM1 TUBA4A CALM3 GDE1 HEBP1 UBE2Q1 KIAA1549L PDS5B UNC13A MICAL2 IRS1 VPS13A NISCH DDHD2 GAMT TESK1 CRYM GPX4 MRPL41 FGFR3 IRF2BP1 KIF5A LDOC1 CEP170B NR6A1 TERF2IP ADRA2A DHCR24 SNTA1 TLE5 APBB3 ANKMY2 KCTD2 C2CD2L KCNJ4 NT5DC3 CNTNAP1 DYRK1A PCNT GIT1 CMAS TYRO3 CA11 EGR3 MPP2 ANK2 TESK2 SRPK2 NACC2 PIN1 SELENBP1 B3GAT1 CDC42BPA RGS20 NECAB2 S1PR2 OGFR RAB3A ATP8B3 RAB11FIP5 GRIN2A TRIM37 NCOR2 FBXO24 ARPP19 KAT6B GNB5 PEA15 YWHAZ RABGAP1L FOXC1 LHX6 CBX2 NAB2 NCDN P4HTM MTCH1 ENO2 ZNF787 HOXB9 ARF3 GNG3 LDB1 ENTPD6 ATP8A1 MEF2C ARHGEF9 MAPT CAMK4 MDH2 PRKCD AP3B2 KLHDC3 MUC1 HIVEP2 CYP26B1 SOCS1 CD55 AFF3 FA2H ATXN2L LSS ATP6V0E2 OPN3 LUZP1 SLC30A1 FAM162A LONRF3 FAM171A1 GPI SIRT3 ULK1 ATP6V0C MYL10 STARD8 GMEB2 OAT UBE2Z SLITRK5 NR1D1 NR1D2 ARFGAP2 MAPRE3 HOMER1 PKNOX1 MRTFB CCNO NPTX1 RUNDC3A PDE4A CLSTN3 GSDMD DDN MMS19 GPR162 BHLHE41 U2AF2 GABARAPL1 ALDOA HIVEP1 SLC9A6 NRSN2 MAP3K9 SMARCD3 CHERP DCAF11 NDRG3 CAP2 ICAM5 RAB15 GNAQ HLF HBA1 TSPYL2 CTIF ARHGEF12 COQ10B GATA2 CXADR CCNA1 WAC EFHD2 SMAD7 CHRD PIP5K1C KLC2 TRIM3 DPF1 ALDOC ATP9A PLD3 CDK5R1 EIF4ENIF1 TIAM1 CDC42BPB PTPN3 FAM216A TUBG2 CHST15 YARS1 PPM1H ATP6V0A1 TMEM109 CORO1A SCN1B TEF RTN3 EHBP1L1 PTPRN BDH1 ENSA FN3KRP MFSD6 RAB40C RXRA AACS SLC1A4 TBCD DNM1 ITPKA DBP EPS15 HR POLR3K TUBB3 STRN4 CKB ASPHD1 ATXN2 MAP7D1 SPATA2L CRIP2 HCFC1R1 CPNE7 PRR7 TOGARAM1 ZBTB7A RAB6B TOLLIP FOXJ2 ITPR3 IFT140 DNAJB2 GPR137 ILF3 NPDC1 RHOBTB2 PLPP2 MMD MXI1 RGS7 DDAH1 JAG2 PRKAG2 CHST1 NRGN LIG4 TMEFF1 SRRM2 UPF2 WIZ TMEM268 ANKS1B ACBD4 CHST2 GNAS DUSP8 WASF1 DOT1L TGFB1 FBXO34 CLIP3 PAIP2B AMOT KLF5 NFATC1 RALB MAP3K11 STAT6 SLIT3 BRD3 KIAA0232 TCF25 PLCB4 KLHL26 HDAC4 CAMK2N1 TMEM59L ATG13 P2RX5 ARHGEF17 VAMP2 SIRPA CAMK2G SSBP2 RPS6KA2 LRP8 LPCAT4 LY6E ZNF384 KIF5C SGSM2 RASA1 FGF12 RBFOX2 TRIB1 SYNGR3 CEND1 OLFM1 NALF1 CDK5R2 CTNNBIP1 SULT1A1 TGOLN2 PALM HPCA PNPLA6 CRTC1 CADPS2 RPH3A NUAK1 CASKIN2 WNT10B BSCL2 TFPT STK39 PIP4K2B ATOSB SLC25A12 RTN2 MAP1S GOT1 RAB26 NUCKS1 LPIN1 RNF43 RREB1 MISP DVL1 SLC25A22 AKAP12 SPATA20 SPG7 RGS4 PRKCE WNK1 TNS2 SSX2IP BLCAP WASF3 PRKAR2B MADD PLEKHF1 NR2C2 MOAP1 AP1S1 ARHGEF3 RAB4B IBA57 S100A1 BAIAP2 MARF1 TMCC2 PGAM1 CACNB3 NRN1 STAU2 ANTKMT ATP5PD SPTBN4 FAM131A PPFIA3 TM2D3 NDEL1 RAB40B OXR1 STXBP1 TRIM32 GFOD1 ACOT7 CLTB CHD3 PI4KA ANKRD12 OPTN AHDC1 LHX1 SIAH1 CYB561 CARMIL1 ABR CAMK1D NR4A2 SSTR2 NACAD ATP1A3 FASN AP3M2 CBX6 CLSTN1 YWHAH MAD2L1BP ARNT2 KREMEN2 CAMK1 ETS2 ERBB2 RORA PDE2A DENND4B PANK2 ATXN1 APLP1 TLE1 PPP1R9A HDAC5 PIP4K2C ADGRB2 SLC25A23 FRS3 SREBF1 PITPNM1 ACTR3B PRDM2 PRKAR1B PDGFA DCAF6 PLXNA2 SLC30A3 KCNMA1 HOXB6 PDP1 PTPN4 SEC14L5 PAK1 YPEL5 TWIST1 MAP1B NAPA PJA2 CUX1 COL13A1 ATP6V1A NECAB3 TPBG CRYZL1 GPER1 TBC1D17 CACNB1 SRCAP SEZ6L2 SEMA4A TPM3 GNAZ UBE2I KCMF1 TUBB4B CAMK2B PLEKHH3 MLLT3 LRRC8B FABP3 PCYT2 TNNT1 GET1 ADAM11 REPS2 UGP2 POLR2A AVPI1 BEGAIN PPP1R3D SLC16A2 BASP1 MAPK3 SLC7A8 STMN3 ARPC5L MYCBP2 R3HDM1 HCFC1 NR2F1 PKP4 CYP46A1 IQSEC1 TBCC SYT17 PTK2B PITRM1
